Paper: PMC11662026
Gene lists read by software from the paper's tables and supplementary files (Rummagene). Names were converted to human gene symbols, whatever the organism studied; row order is not kept.

Column: 42003_2024_Article_7406.nxml-Table_1-Item
Genes (5): CCKBR SCTR CCKAR VIPR1 VIPR2

Column: 42003_2024_7406_MOESM2_ESM.pdf-2-Lipase
Genes (5): CEL CLPS PNLIP PNLIPRP2 PLA2G1B

Column: 42003_2024_7406_MOESM2_ESM.pdf-5-Antibody_name
Genes (10): PNLIPRP2 VIPR1 CCKAR SCTR CTRC CCKBR CPB1 CPA1 VIPR2 PLA2G1B

Column: 42003_2024_7406_MOESM9_ESM.xlsx-Supplementary_Data_6_1-Unnamed_1
Genes (116): PDIA2 LDHA FXN MARCKS AKR1B1 PNLIP SERPINB12 PNLIPRP2 S100A14 MCM6 IGF2BP2 MCM4 ALDH1A1 LGALS3 HMGB2 ARMCX1 MCM2 PCK2 COL1A1 P3H1 ALDH1L2 CDK1 CLDN18 SEC61B SLC29A1 CPM RBP1 ZG16 RABGAP1L SMC4 CHD5 SSR1 SERPINH1 FCGRT AFP GNMT PXYLP1 HNRNPA0 ADD2 CELA1 RNASE1 SLC16A1 SORD ALDH3B1 CA4 KIF27 PCNA STMN1 PCDH15 PIGO DNASE1 CD164 SERPINF2 POSTN VKORC1 NAGA MCM3 PTGIS SARDH GNAI1 ZCCHC3 NACC1 PTN MCM7 POLE4 SDSL NASP IGF2BP1 CRP CBX5 ASNS MARCKSL1 BAIAP2 STARD5 ERO1B HEXB APOD NT5DC2 FITM2 BCL2L15 PPIC PLA2G1B RAP1GDS1 MCM5 LGALS2 DMGDH UGDH BHMT IFI30 FKBP11 GCA AGR2 MEIS3 NOL11 ATXN2 LDHB FEN1 HMGB3 PRDX4 RCN3 SERPINA6 FKBP10 GLA PLOD1 H1-5 SORBS3 POLD1 AHSG PSAT1 POLD3 DNAJC9 CNP KCTD12 H1-1 GPA33 FABP7
